Paper: PMC8909308
Gene lists read by software from the paper's tables and supplementary files (Rummagene). Names were converted to human gene symbols, whatever the organism studied; row order is not kept.

Column: cells-11-00781.nxml--Upregulation
Caption: by the absolute value of the log base 2 scale obtained from both groups (**Table 2**)  Top 10 upregulated and downregulated DEGs at 12 and 36 hpiFold Change−293.19CNFNKLK7CEACAM5SBSNNCCRP1KRT4TMPRSS11EIVLCRNN−21.31RPTNPPL
Genes (10): IFIT1, IFI44L, IFIT2, CXCL11, IFIT3, MX1, IFI44, DDX60L, IFI6, RSAD2

Column: cells-11-00781.nxml--Unnamed_6
Genes (17): NCCRP1, ATP12A, CLCA4, CNFN, SBSN, KCNH5, WFDC12, GCNT3, IVL, SH3BGRL2, SCNN1B, KLK7, LCE3E, LCE3D, FLG, SPINK5, IL36A

Column: cells-11-00781.nxml--Unnamed_9
Genes (11): RPTN, PPL, KRT4, NCCRP1, TMPRSS11E, SBSN, CRNN, IVL, KLK7, CEACAM5, CNFN
